Paper: PMC9060002
Gene lists read by software from the paper's tables and supplementary files (Rummagene). Names were converted to human gene symbols, whatever the organism studied; row order is not kept.

Column: LSA-2021-01326_TableS2.xlsx-table_s2-Target
Genes (5): CEBPB, GAPDH, TEAD4, TWIST1, YAP1

Column: LSA-2021-01326_Supplemental_Data_2.xlsx-dataset_s2-CFBE_wt-CFTR
Genes (233): ABCD3, ACTB, ACTG1, ACTN1, ACTN4, ACTR2, ACTR3, AGPAT1, ALB, ALPG, ANXA2, ARPC2, ARPC3, ARPC4, ARPC5, ARPC5L, ATAD3A, ATAD3B, ATP5F1A, ATP5F1B, BTN1A1, CALD1, CALM3, CAPRIN1, CAPZA1, CAPZB, CCN1, CCT2, CCT3, CCT4, CCT8, CFL1, CGN, CLTC, CORO1C, CPNE1, CTTN, DBN1, DCD, DDX17, DDX3X, DDX5, DHX9, DLD, DSG2, DSP, DSTN, EEF1G, EIF4A1, ELAVL1, EMD, ENO1, EWSR1, EZR, FLNA, FLOT1, FN1, FUS, FXR1, GAPDH, GNAI2, GNAS, GOT2, GSTP1, H1-2, H2AJ, H2BC13, H3C13, H4C9, HADHA, HNRNPA1, HNRNPA2B1, HNRNPC, HNRNPF, HNRNPH1, HNRNPH3, HNRNPK, HNRNPM, HNRNPU, HSP90AA1, HSP90B1, HSPA1B, HSPA5, HSPA8, HSPA9, HSPD1, IGF2BP1, IGF2BP2, IGF2BP3, IMMT, JUP, KRT1, KRT10, KRT14, KRT16, KRT17, KRT18, KRT19, KRT2, KRT5, KRT6B, KRT6C, KRT7, KRT8, KRT9, LAMA3, LAMB3, LAMC2, LGALS3BP, LIMA1, LIMCH1, LMNA, LMNB1, LMO7, MPRIP, MYADM, MYH10, MYH14, MYH9, MYL12A, MYL6, MYL9, MYO1B, MYO1C, MYO1D, MYO6, NT5E, NUCLEOLIN, NUFIP2, PABPC1, PABPC4, PARP1, PAWR, PDIA6, PDLIM7, PGAM5, PKM, PKP3, POTEF, PPIA, PPP1CB, PPP1R12A, PRDX1, PTBP1, PUF60, RACGAP1, RACK1, RAI14, RBM14, RBM39, RPL10A, RPL11, RPL12, RPL13, RPL13A, RPL14, RPL15, RPL17, RPL18, RPL18A, RPL19, RPL22, RPL23A, RPL24, RPL27A, RPL30, RPL35, RPL4, RPL6, RPL7, RPL7A, RPL8, RPL9, RPLP0, RPLP1, RPS10, RPS13, RPS14, RPS16, RPS18, RPS2, RPS20, RPS23, RPS25, RPS26, RPS3, RPS3A, RPS4X, RPS5, RPS6, RPS8, RPS9, RPSA, RRBP1, SERPINH1, SFPQ, SHMT2, SLC25A5, SLC25A6, SLC2A1, SPECC1, SPECC1L, SRSF1, SRSF3, SSBP1, SVIL, SYNCRIP, TAF15, TGFBI, TGM2, THBS1, THY1, TJP1, TJP2, TMOD3, TMPO, TNC, TPM1, TPM3, TPM4, TTBK1, TUBA1B, TUBA4A, TUBB, TUBB4B, TUFM, TWF1, UBA52, VCP, VTN, YBX1, YWHAZ, ZNF185

Column: LSA-2021-01326_Supplemental_Data_2.xlsx-dataset_s2-CFBE_F508del-CFTR
Genes (347): ABCD3, ABLIM1, ABLIM3, ACTG1, ACTN1, ACTN4, ACTR2, ACTR3, AFDN, AGPAT1, AHCY, ALB, ALPP, ANXA2, ARPC1A, ARPC1B, ARPC2, ARPC3, ARPC4, ARPC5, ARPC5L, ATAD3A, ATP5F1A, ATP5F1B, CALD1, CALM3, CALML5, CAPRIN1, CAPZA1, CAPZA2, CAPZB, CAV1, CCN1, CCT3, CCT4, CCT6A, CCT8, CD59, CFL1, CFL2, CGN, CKMT1B, CLTC, COLGALT1, CORO1B, CORO1C, CTNNA1, CTNND1, CTTN, DBN1, DCD, DDX17, DDX3X, DDX5, DDX6, DHCR7, DHX15, DHX9, DLD, DLST, DOCK7, DSC1, DSG2, DSP, DSTN, EEF1D, EEF1G, EFHD2, EIF2AK2, EIF2S1, EIF4A2, EIF6, EMD, ENO1, EWSR1, EZR, FAU, FBXO22, FLG, FLII, FLNA, FLNB, FLNC, FLOT1, FLOT2, FN1, FUS, FXR1, G3BP1, GAPDH, GAS2L3, GNAI2, GNAI3, GNAS, GNB2, GPRC5A, GSN, GSTP1, GTF2I, H1-2, H1-5, H2AJ, H2BC13, H3C13, H4C9, HADHA, HNRNPA1, HNRNPA2B1, HNRNPA3, HNRNPC, HNRNPF, HNRNPH1, HNRNPK, HNRNPM, HNRNPU, HSD17B4, HSP90AB1, HSP90B1, HSPA1B, HSPA5, HSPA8, HSPA9, HSPB1, HSPD1, IGF2BP3, ILF2, IMMT, ISOC1, ITPR3, ITPRID2, JUP, KIAA1671, KIF23, KLHDC10, KRT1, KRT10, KRT14, KRT16, KRT17, KRT18, KRT19, KRT2, KRT5, KRT6A, KRT6B, KRT6C, KRT7, KRT8, KRT9, LACTB, LAMA3, LAMA5, LAMB3, LAMC2, LDHA, LEMD2, LGALS1, LGALS3BP, LGALS7B, LGALS8, LIMA1, LIMCH1, LMNA, LMNB1, LMO7, LRRFIP2, LSM14A, LUC7L2, MARCKS, MELTF, MEST, MISP, MYADM, MYH10, MYH14, MYH9, MYL12A, MYL6, MYL9, MYO18A, MYO1B, MYO1C, MYO1D, MYO5A, MYO5C, MYO6, NPM1, NT5E, NUCLEOLIN, NUFIP2, OGDH, PABPC1, PARP1, PAWR, PCBP2, PDIA3, PDIA6, PDLIM7, PFN2, PHB1, PHB2, PHLDB2, PKM, PKP2, PKP3, POTEF, POTEI, PPIA, PPIB, PPP1CB, PPP1R12A, PPP1R18, PRDX1, PTBP1, PUF60, RACGAP1, RACK1, RAI14, RBM14, RBM39, RBMXL1, RFC2, RPL11, RPL12, RPL13, RPL13A, RPL14, RPL15, RPL17, RPL18, RPL18A, RPL19, RPL22, RPL23, RPL23A, RPL24, RPL27, RPL27A, RPL29, RPL3, RPL30, RPL32, RPL35, RPL36, RPL4, RPL5, RPL6, RPL7, RPL7A, RPL8, RPL9, RPLP0, RPLP1, RPLP2, RPS10, RPS11, RPS13, RPS14, RPS16, RPS18, RPS2, RPS20, RPS23, RPS25, RPS26, RPS3, RPS3A, RPS4X, RPS5, RPS6, RPS7, RPS8, RPS9, RPSA, RRBP1, RUNX1, RUVBL1, S100A8, S100A9, SEPTIN2, SEPTIN7, SEPTIN9, SERBP1, SERPINB12, SERPINE1, SERPINH1, SFPQ, SIPA1L3, SLC25A3, SLC25A5, SLC2A1, SMTN, SNTB2, SPECC1, SPECC1L, SPTAN1, SPTBN1, SRP14, SRSF1, SRSF3, SRSF5, SRSF6, SRSF7, SSBP1, STAU1, SVIL, SYNCRIP, TAF15, TCP1, TECR, TGFBI, TGM2, THBS1, THY1, TINAGL1, TJP1, TJP2, TMEM33, TMOD3, TMPO, TNC, TP53, TPI1, TPM1, TPM2, TPM3, TPM4, TUBA1B, TUBA1C, TUBA4A, TUBB, TUBB4B, TUFM, TWF1, UBA52, UPF1, USP10, VCP, VIM, VTN, XDH, XRCC5, YBX1, YWHAQ, YWHAZ, ZC3HAV1, ZNF185

Column: LSA-2021-01326_Supplemental_Data_1.xlsx-dataset_s1-Genes_targets
Genes (31): AIM2, ANKFY1, APIP, CEBPA, CEBPB, CFTR, COPZ1, CPLANE1, ELF5, GALNT11, KLF4, LSM14B, SEC61G, SELENOS, SFN, SGMS1, SMURF2, SNAI1, SNAI2, SNX1, STRADA, TEAD4, TWIST1, YAP1, YWHAB, YWHAE, YWHAG, YWHAH, YWHAQ, YWHAZ, ZNF320
